Paper: PMC8005246
Gene lists read by software from the paper's tables and supplementary files (Rummagene). Names were converted to human gene symbols, whatever the organism studied; row order is not kept.

Column: 13317_2021_148_MOESM2_ESM.docx-0-Unnamed_0
Caption: The list of primers used in this study can be found in Additional file **2**  Additional file 2. List of primers used in the study
Genes (6): ADAR, DDIT3, SUPV3L1, PNPT1, MX1, IFIH1
